Paper: PMC13792174
Source: Rummagene, which extracts columns of genes from supplementary tables. Genes are given as human symbols even where the study used another organism, and not in the table's order.

Column: mmc3.xlsx-Hepatocyte-Supplemental_Table_2-A_Protein_abundance_of_kinases_mg_g_of_tissue_in_human_hepatoctyes
Genes (126): ADK ADPGK AGK AK1 AK2 AK3 AK4 AKT1 AKT2 ALDH18A1 ARAF BCKDK CAMK1 CAMK2D CASK CDC42BPB CDK5 CDK9 CKMT1B CMPK1 CMPK2 COASY COQ8A CSK CSNK1A1 CSNK2A1 CSNK2A2 DTYMK EGFR EIF2AK2 FCSK FGGY FN3K FN3KRP FRK GAK GALK1 GALK2 GCK GK GLYCTK GNE GRK2 GSK3A GUK1 HK1 HK3 HKDC1 IDNK INSR KHK LRRK1 LYN MAP2K1 MAP2K2 MAP2K3 MAP2K4 MAP3K14 MAP4K4 MAPK1 MAPK10 MAPK15 MTOR MVK MYLK MYLK2 MYO3B NADK2 NAGK NEK9 NME1 NME2 NME3 NMRK1 OXSR1 PAK2 PANK1 PAPSS2 PCK1 PDK2 PDK4 PDXK PFKFB1 PFKL PFKM PGK1 PHKG2 PI4K2A PI4KA PIP4K2A PIP4K2C PIP5K1C PKLR PKM PMVK PNKP PRKAA1 PRKACA PRKCA PRKCB PRKCD PRKDC PRP4K PRPS1 PRPS2 RAF1 RBKS RIPK1 ROCK1 ROCK2 RPS6KA3 SEPHS1 SEPHS2 SHPK SLK SRPK1 STK10 STK24 TAOK3 TBK1 TK2 TKFC TP53RK TTN XYLB YES1

Column: mmc3.xlsx-Intestinal_S9-Supplemental_Table_2-B_Protein_abundance_of_kinases_mg_g_of_tissue_in_human_intestinal_S9
Genes (113): ADK AK1 AK2 AK3 AKT1 ALDH18A1 CAMK2D CAMK2G CASK CDC42BPB CDK5 CDK6 CKB CKMT1B CMPK1 CMPK2 COASY COQ8A CSK CSNK1A1 DAPK3 DGKA EIF2AK2 ERBB2 FCSK FN3K FN3KRP GAK GALK1 GALK2 GK GK2 GLYCTK GRK2 GSK3A GSK3B HKDC1 INSR KALRN KHK LYN MAP2K1 MAP2K2 MAP2K3 MAP2K4 MAPK1 MAPK13 MAPK14 MAPK15 MAPK3 MAPKAPK5 MARK2 MST1R MVK NADK2 NAGK NEK9 NME1 NME2 NME3 OXSR1 PAK1 PAK2 PANK3 PAPSS1 PAPSS2 PCK1 PDK3 PDXK PFKFB2 PFKFB4 PFKL PFKM PFKP PGK1 PI4KA PIP4K2C PKLR PKM PKN2 PMVK PRKAA1 PRKACA PRKCA PRKCD PRKDC PRP4K PRPS2 PTK2 RBKS RIPK1 RIPK3 ROCK2 RPS6KA1 RPS6KA3 SEPHS1 SEPHS2 SHPK SLK SPHK2 SRC SRPK1 STK24 STK39 SYK TAOK3 TBK1 TKFC TNIK TPK1 UCK2 XYLB YES1

Column: mmc3.xlsx-Kidney_S9-Supplemental_Table_2-C_Protein_abundance_of_kinases_mg_g_of_tissue_in_human_kidney_S9
Genes (89): AAK1 ADK AK1 AK2 AK3 AK4 ALDH18A1 CAMK2D CASK CDC42BPB CKB CKMT1B CMPK1 COASY CSK EIF2AK2 FCSK FGGY FN3K FN3KRP GALK1 GALK2 GK GK2 GSK3B GUK1 HK1 HKDC1 KHK MAP2K1 MAP2K2 MAP2K3 MAPK14 MAPK15 MAPK3 MAPK9 MTOR MVK MYLK MYO3B NADK2 NAGK NEK9 NME1 NME2 NME3 OXSR1 PAK1 PAK2 PAPSS1 PAPSS2 PCK1 PDK2 PDXK PFKFB2 PFKL PFKM PFKP PGK1 PI4KA PIP4K2A PIP4K2C PKLR PKM PMVK PRKAA1 PRKACA PRKACB PRKCA PRKCD PRKCI PRKDC PRPS1 PRPS2 PTK2 RBKS RIPK1 ROCK1 ROCK2 RPS6KA1 SEPHS1 SHPK SLK SRC STK24 STK39 TKFC XYLB YES1

Column: mmc3.xlsx-Liver_S9-Supplemental_Table_2-D_Protein_abundance_of_kinases_mg_g_of_tissue_in_human_liver_S9
Genes (71): ADK AK1 AK2 AK3 AK4 AKT1 ALDH18A1 ARAF BCKDK CAMK2D CKB CMPK1 COASY COQ8A CSK CSNK1A1 EGFR FGGY FN3K FN3KRP GALK1 GALK2 GCK GK GLYCTK GNE GUK1 HK1 HK3 KHK MAP2K1 MAP2K2 MAP2K3 MAPK15 MTOR MVK MYLK NADK2 NAGK NEK9 NME1 NME2 NME3 OXSR1 PAK2 PAPSS2 PCK1 PDXK PFKFB1 PFKL PGK1 PHKG2 PI4KA PKLR PKM PMVK PRKAA1 PRKACA PRKDC PRPS1 PRPS2 RBKS ROCK2 SEPHS1 SEPHS2 SHPK SRC TBK1 TKFC XYLB YES1

Column: mmc3.xlsx-Lung_S9-Supplemental_Table_2-E_Protein_abundance_of_kinases_mg_g_of_tissue_in_human_lung_S9
Genes (83): ADK ADPGK AK1 AK2 AK3 AKT1 ALDH18A1 CAMK2D CKB CMPK1 COASY CSK EGFR EIF2AK2 FGR FN3K FN3KRP GALK1 GK GSK3B GUK1 HCK HK1 HK3 LRRK2 LYN MAP2K1 MAP2K2 MAP2K3 MAPK1 MAPK15 MAPK3 MAPKAPK5 MYLK NAGK NEK7 NEK9 NME1 NME2 NME3 OXSR1 PAK1 PAK2 PAPSS1 PAPSS2 PDGFRB PDXK PFKFB2 PFKL PFKM PFKP PGK1 PI4K2A PI4KA PIP4K2A PKM PKN1 PMVK PRKAA1 PRKACA PRKCA PRKCD PRKDC PRKG1 PRPS1 PRPS2 PTK2 RIPK1 ROCK1 ROCK2 RPS6KA3 RSKR SEPHS1 SHPK SLK SRC STK10 STK24 STK39 STK4 TBK1 TKFC YES1

Column: mmc3.xlsx-RBCs-Supplemental_Table_2-F_Protein_abundance_of_kinases_mg_g_of_tissue_in_human_red_blood_cells
Genes (78): ADK ADPGK AK1 ATR BMP2K BRSK1 CDC42BPB CDK2 CDK5 CMPK1 COASY CSNK1A1 CSNK1G1 CSNK1G2 CSNK1G3 CSNK2A2 DGKA DTYMK EPHB4 FN3K FN3KRP GAK GALK1 GRK6 GUK1 INSR LYN MAP2K1 MAP2K2 MAP2K3 MAP4K5 MAPK1 MAPK7 MARK2 MARK3 MINK1 MTOR NME1 NME3 OXSR1 PAK2 PANK2 PDXK PFKL PFKM PFKP PGK1 PHKG2 PI4K2A PI4KA PIK3C3 PIK3R4 PIP4K2A PIP4K2B PIP5K1A PIP5K1C PKLR PPIP5K2 PRKACG PRKDC PRPS1 PRPS1L1 PRPS2 RBKS ROCK1 ROCK2 RPS6KA3 SLK STK10 STK11 STK24 SYK TAOK3 TTN WNK1 WNK2 WNK4 YES1

Column: mmc3.xlsx-Bone_Marrow-Supplemental_Table_2-G_Protein_abundance_of_kinases_mg_g_of_tissue_in_human_bone_marrow_in_AML_patients
Genes (281): AAK1 ADK ADPGK AGK AK1 AK2 AK3 AK4 AK5 AK6 AKT1 AKT2 ALDH18A1 ALPK2 ARAF ATM ATR AURKB BAZ1B BCKDK BCR BMP2K BTK CAMK1 CAMK1D CAMK2D CAMK2G CAMKK2 CASK CDC42BPB CDC7 CDK1 CDK11A CDK11B CDK12 CDK13 CDK19 CDK2 CDK4 CDK5 CDK6 CDK7 CDK9 CHEK1 CHEK2 CHKB CHUK CIT CKB CLK3 CLK4 CLP1 CMPK1 CMPK2 COASY COQ8A COQ8B CSF1R CSK CSNK1A1 CSNK1D CSNK1G2 CSNK2A1 CSNK2A2 DCAF1 DCK DDR2 DGKA DGKZ DGUOK DTYMK DYRK1A DYRK1B EEF2K EIF2AK1 EIF2AK2 EIF2AK4 FAM20B FES FGR FLT1 FLT3 FN3K FN3KRP FYN GAK GALK1 GALK2 GK GK2 GNE GRK2 GRK3 GRK6 GSK3A GSK3B GUK1 HASPIN HCK HK1 HK2 HK3 IDNK IKBKB INSR IP6K1 IRAK1 IRAK4 ITPK1 JAK1 JAK2 JAK3 KALRN KDR KIT LCK LIMK1 LYN MAP2K1 MAP2K2 MAP2K3 MAP2K4 MAP2K5 MAP2K6 MAP3K1 MAP3K20 MAP3K4 MAP3K5 MAP3K7 MAP3K8 MAP4K1 MAP4K2 MAP4K4 MAPK1 MAPK10 MAPK12 MAPK14 MAPK3 MAPK9 MAPKAPK2 MAPKAPK3 MARK2 MARK3 MATK MKNK1 MTOR MYLK NADK NADK2 NAGK NEK7 NEK9 NME1 NME2 NME3 NME4 NME6 NME7 NOL9 OXSR1 PAK1 PAK2 PAK4 PANK2 PAPSS1 PAPSS2 PASK PDK1 PDK2 PDK3 PDK4 PDPK1 PDXK PFKFB2 PFKL PFKM PFKP PGK1 PGK2 PHKG2 PI4K2A PI4KA PI4KB PIK3C3 PIK3CA PIK3CB PIK3CD PIK3CG PIK3R4 PIKFYVE PIP4K2A PIP4K2B PIP4K2C PIP5K1A PKLR PKM PKN1 PLK1 PMVK PNKP POMK PPIP5K2 PRKAA1 PRKACA PRKACB PRKACG PRKCA PRKCB PRKCD PRKCI PRKCQ PRKD2 PRKDC PRKG1 PRKG2 PRPS1 PRPS2 PTK2 PTK2B RAF1 RBKS RFK RIOK1 RIOK2 RIPK1 RIPK2 ROCK1 ROCK2 RPS6KA1 RPS6KA3 RPS6KA4 RPS6KA5 RPS6KB1 SEPHS1 SEPHS2 SGK3 SHPK SIK3 SLK SRC SRPK1 SRPK2 STK10 STK11 STK17B STK24 STK26 STK3 STK38 STK38L STK39 STK4 SYK TAF1 TAOK1 TAOK2 TAOK3 TBK1 TEC TGFBR1 TK1 TK2 TKFC TLK1 TLK2 TNIK TP53RK TPK1 TRIO TRPM6 TSSK6 TTK TYK2 UCK2 ULK3 VRK1 VRK2 WEE1 WNK1 XYLB ZAP70

Column: mmc3.xlsx-Plasma-Supplemental_Table_2-H_Protein_abundance_of_kinases_mg_g_of_tissue_in_human_plasma
Genes (151): ADK ADPGK AK1 AK2 AK3 AK4 AKT1 ALDH18A1 AXL BTK CAMK1 CAMK2A CAMK2B CAMK2D CAMK2G CDC42BPB CDK1 CDK2 CDK6 CKB CKM CKMT1A CKMT2 CMPK1 COASY CSF1R CSK CSNK2A2 DDR1 DDR2 EGFR EIF2AK2 EPHA1 EPHA2 EPHA4 EPHA5 EPHA7 EPHB2 EPHB3 EPHB4 ERBB2 ERBB3 ERBB4 FAM20B FAM20C FGFR1 FGFR2 FGFR3 FGFR4 FGGY FLT1 FLT3 FLT4 FN3K FN3KRP FYN GALK1 GALK2 GRK2 GRK6 GUK1 HCK HK1 HK2 HK3 IGF1R INSR ITPKB KALRN KDR KHK KIAA0513 KIAA1549 KIT LYN MAP2K1 MAP2K2 MAP2K3 MAPK1 MAPK14 MAPK3 MAPKAPK2 MERTK MET MINK1 MYLK NADK2 NAGK NME1 NME3 NTRK1 NTRK2 NTRK3 OXSR1 PAK1 PAK2 PAPSS1 PAPSS2 PCK1 PDGFRA PDGFRB PDXK PFKL PFKM PFKP PGK1 PIP4K2A PKDCC PKLR PKM PMVK PRKACA PRKACB PRKCA PRKCB PRKCD PRKDC PRKG1 PRPS1 PRPS2 PTK2 RBKS RET ROCK1 ROCK2 ROR1 SEPHS1 SEPHS2 SHPK SLK SRC STK10 STK24 STK26 STK38 STK39 STK4 SYK TAOK1 TAOK3 TEK TGFBR2 TIE1 TKFC TNIK TPK1 TTN TYRO3 WNK1 XYLB ZAP70
